Paper: PMC12246114 (part 2 of 2)
Source: Rummagene, which extracts columns of genes from supplementary tables. Genes are given as human symbols even where the study used another organism, and not in the table's order.

Column: 41467_2025_61627_MOESM8_ESM.xlsx-Figure_4E-Kmeans_cluster_5
Genes (717): HDGFL3 NUP85 SLC25A22 TMEM42 WASHC5 GRAMD4 DDAH2 ANKUB1 ANXA4 SREBF2 THAP12 CHD9 SLC71A2 TMEM219 CDKN2A ERLIN1 HCFC1R1 PPP1R12A ZBP1 EBNA1BP2 TAFA1 HIPK2 SIDT2 KIF21B PIK3CA ST3GAL4 PCCA PDE4DIP ANKRD54 WDR25 UMPS SERPINI1 LDLRAD4 HDDC2 CHD7 SAMD10 TM2D1 LTO1 PEDS1 KLHDC3 GABBR1 SMG5 BLZF1 ZGPAT OCIAD2 CANT1 DNAJB12 PLIN3 WDR86 GPR171 EFCAB13 KLHL5 SNTB2 TOGARAM2 YJU2 SLC39A6 ZNF23 TESC HPS3 KRABD2 SPG11 FAM234A HIC1 DTX3L PRKCD FLACC1 C11orf71 OSGIN2 PARP12 TMEM140 TMEM106C AIM2 ZDHHC17 PEX3 RBM15B BAD TDRKH PDIA6 SLC25A38 RBM19 YWHAH MAP4K1 USP9X CHST7 RRP9 GALNS SNAPC3 PCYT1A LAMTOR2 HLA-DRA SLC9A1 C5orf63 DKK3 KDM1A TBC1D25 ZCWPW1 ABCA5 ASL CPSF4 QSOX1 KCTD17 RBM22 UTP11 DAPK3 TRIM68 SNTA1 DHRS1 RAD52 CAPG IFT80 USP28 BEX2 PPOX RECQL5 GPD1L ASAH1 OGFOD2 CSTF1 RETSAT CHCHD6 ABHD17C CHPF2 MOSMO GLI4 BRD9 KHNYN SQOR GPR108 DOK2 PYCR3 MTA3 MITD1 IDNK PWWP3A NUP62 EIF2AK3 GAPVD1 TMEM216 NPM3 CCDC34 SLC45A4 POLM TFE3 RNASEH2C LONP2 ARSB NBN ADCY7 DKC1 PLCG2 ZNF581 NFYC GSTZ1 CLUH SLC35D1 DHFR2 METTL2A CDKN1C INO80B HOXB4 AVEN CDK2AP2 PSMG3 RMI1 TNFSF14 RB1CC1 SPINK2 FUOM CRKL HEXB CARMIL1 TSPAN17 HYCC2 BTRC SLC52A2 CDK2 SLC7A1 TESK2 SGPP1 CEBPD DDA1 PAQR3 MTFMT TRAPPC13 VPS4A BTBD2 GAB3 SLC2A13 ANGEL2 C5orf22 TUBGCP4 ME1 CYP2U1 FBRSL1 CTSB ABRAXAS1 ITSN1 ASPHD2 ZNF567 ZNF850 CYBA ZWILCH PHC2 ADAP1 TBC1D20 MCM7 PPP1R8 GBP1 STRADB CDC5L CD320 ZNF564 MYADM DAG1 SCAP SMC6 CLIP1 ATP2A3 THOC6 MRI1 R3HDM1 TMTC4 PRKCSH PLEKHM1 NRDC MAN2B1 FBXL6 PDK1 SLC12A7 USP36 SNX27 ARMH4 ZBED4 BAG3 LPGAT1 WSB2 MYO1C ANKFY1 NIT1 ASB8 DBT NDRG3 TSFM EPM2AIP1 INSIG1 GPATCH3 FMN1 SNX30 EOLA2 HEXA CLPB HAVCR2 LY96 STAT1 FILIP1L PPP1R15B SENP3 CISH ZDHHC5 SBK1 NPC1 LGALS1 FKBP4 GPHRB ATP2A2 TP53BP1 YPEL4 UBE2V2 UBE2D1 TRAPPC11 SLC9D1 TPD52 WBP4 NDUFAF6 BCL9 AASDH C2CD3 SLC25A1 ATP1B1 TRIM14 HSPA1B SRGAP2 CGAS NBPF11 SH2D3A MAPK13 SERPINB8 POFUT2 TTLL1 ZNF664 ORC5 TFRC TEX22 TM9SF1 ZNF566 ZNF429 DENND1C C11orf21 VMA12 UQCRC2 CAAP1 HENMT1 A2M MRPL10 NSUN2 SLFN11 ARHGEF12 HDIP1 CHN1 APOL6 GPRIN3 RGS3 SETBP1 SLC25A12 NDUFAF1 STK40 FUCA1 PIK3C2A ZNF785 RNF40 PTTG1 MANEA LRFN3 ERCC6 RPS6KA2 PIGB APOBEC3C ZNF576 ZNF274 OAS2 PHF8 MOSPD3 RMDN2 ALPK1 RGL2 AOPEP ARHGAP32 STIMATE CABLES2 NPDC1 ZNF486 IPCEF1 GUF1 CTSS ELMOD3 NDC1 CLIC5 NAXE RPS6KA1 IRS2 CTLA4 EMC1 NF1 MSH2 HEMK1 RBM18 ZNF513 EPHB6 NOA1 ZSWIM8 RAPH1 KDM4C ARL15 CABIN1 MINPP1 SNX24 IKBKG GBP5 ANKRD23 ZBTB16 GPAT3 NFS1 SMURF1 KBTBD7 MTHFR NAGA MXRA7 RUFY3 TRIM37 CCR6 TXN PRKAR2A CFAP410 AP5S1 METTL14 GCHFR MTMR12 TPM1 SLC9B2 CARF BIVM PGLS ACVR2B ASPH CD2 AGL ELOVL4 CSMD1 CDCA7 BRD10 TULP3 SNX20 PRMT2IP PUDP EPN2 LIN9 SPATS2L GALNT12 CCDC138 PCYOX1 CORO1B MTOR CCR2 MDGA1 CLP1 CAB39L ZNHIT6 EID1 IL1RAP ICA1L HMOX2 AASS FYRD1 BTAF1 ZBED8L PHB1 BICD1 INCENP TMEM167B WDPCP XPNPEP1 LANCL2 ST8SIA4 ZNF382 UBAP2 TCAIM EEIG1 DYNC2I2 TMEM273 ZNF786 WDFY2 NLRP6 DNAI3 CWF19L2 GHITM CDKN2C PARP11 IPPK NUDC CDC14A TIMM23 HPS6 B4GALT7 ST3GAL3 XPNPEP3 TNF PM20D2 YPEL1 CBX5 RMDN3 NACC2 LDLR TSPAN5 ZNF746 RAB8A SUDS3 LY6E NXT1 C1orf174 GSDMB MSC MKNK2 RASSF7 ZNF845 PHF7 CATSPER2 WDR89 TSPOAP1 TMEM222 NOP2 GTPBP2 SCARB2 IRF7 DPYSL2 PLEKHF1 YKT6 ABCD4 TET3 CAPRIN2 C17orf75 ACP5 SDHAF3 MAN1A1 AMFR CCDC61 RAB11FIP2 LIMK2 SASS6 ATRN SGTA ZNF234 SHMT2 SNF8 SCAPER CHAC2 TRAPPC10 GRK5 HLA-DRB5 HSCB PINK1 USP5 RNF6 RAP2C TWNK SLC17A5 STXBP1 NPIPB4 SPCS2 MLEC CENPM PPIP5K2 C1GALT1C1 CUX1 MORN3 ZNF500 SCRIB SLC75A1 REDIC1 PPM1L GPANK1 HDHD2 MCM5 ACLY CTNNA1 SMURF2 HAUS8 CEP152 MEGF9 DTNBP1 PLEKHA5 BRMS1L DOCK7 COL18A1 RRAGD ORC4 UNC93B1 CUL4A DYRK1B OPN3 SLC35E3 ZNF480 SYNJ1 C10orf143 RALB KATNA1 CDK4 NDUFA7 MICU3 PTPRM TMEM129 SHARPIN ANGEL1 MIMS2 HDGF MRPL36 SGF29 VAV1 DICER1 RNPC3 RFX5 ADAT1 EXOSC5 USP8 RAB2B RAPGEF1 LMAN2L NCAPD3 PRRC1 APOBEC3G SLAIN2 EDA LRRC75A SLK TERF1 MLLT3 AFTPH FBXL20 ZBTB41 DNASE1L1 NFYA CKAP5 MED29 PABIR3 WIPI1 CCDC102B NR2C2AP CES2 UPF1 HINT3 CTSD CASP2 GTPBP4 GPR174 PTPN12 DISP1 SLC4A2 RABGAP1L HOOK2 NTPCR RAB5A SGSH PCF11 ZNF582 SNRPA1 SH3KBP1 NUMA1 DYRK4 ARHGAP5 DPYD ZNF574 IFIT2 MBIP ARRDC5 DDB1 SP2 ANKEF1 PHLDB2 SLC35F2 IDH2 PDS5B SMARCAL1 GYG1 MIB2 GPR55 TMEM154 NKRF LAMTOR5 SPAG1 ATF5 CCR5 PGAP3 RFC5 EOGT ECI2 MDM2 FGR NCOR2 DDX60L IFNGR1 HEXD CAT SEPSECS OSBPL7 FAM50B PPIL2 OAS1 ENTR1 MRPS9 ZNF778 ZNF71 TIPE2 ZBTB39 NUGGC COLGALT1 MRPS7 AQP3 TTC39B PARP9 MAP2K7 SUGP2 RTCA TRPC4AP MGA R3HCC1L GML SMPD4 STAT5B ITPRIPL1 TRIM47 UTP15 DOK6 TATDN3 POC5 HPRT1 MOB1A BCLAF3 ANXA5 TTC12 LYN SMUG1 CDYL2 ITGB3BP DUS4L ZNF484 PDCD1 BRCA2 POP4 PEX19 RNH1 ZNF823 TSTD2 PRAF2 ZNF100 MDFIC ZNF718 USP24 MIS18BP1 RSPH3 PPP3CB LACTB FEZ2 ZBTB38 CTDP1 FEM1B FDXR RBFA SLC66A3

Column: 41467_2025_61627_MOESM8_ESM.xlsx-Figure_6C-Kmeans_cluster_1
Genes (200): TYROBP CDK6 LAIR2 SLC14A1 NR2C2AP NFKBIL1 IL18RAP ALOX5AP PEX14 ATG16L1 GLIPR2 RACGAP1 RGS3 CFH PYHIN1 DUSP18 TTC38 JAZF1 PRF1 DLG5 S100A4 GALK2 FSAF1 AP1G2 PLAAT4 TTBK2 TMEM167B ACSL5 APMAP CADM1 GEMIN7 ACOT2 GOT1 SETBP1 PTPA PTRHD1 MAP3K20 PPP2R2B CDKL1 TSPAN2 ARSA PTRH1 CTNNA1 KLRD1 GFI1 A2M S100A10 ERN1 RB1 PTGER2 CCL4 FCRL6 CTSC FGFBP2 PIK3R5 MTHFD2 AOAH CD244 HIVEP3 ARHGAP18 SGCD CEP250 YME1L1 XCL1 SEC24D SH3BP5 ZFPM1 SLC15A4 LILRB1 BIN2 CASP1 NHSL2 PRSS23 RRAS2 MYO9B SLC1A5 RHOC PZP ZNF740 USP28 CD300A GZMH ENOSF1 SSR3 DCPH1 CAMK2N1 TAFA1 EFHD2 ANXA4 GBP5 ZNF600 EIF4G3 TMCC3 TMCO4 PTCH1 SYTL3 GZMA RCBTB2 FAM24B CYP2R1 TBK1 COLGALT2 ENC1 ADGRE5 S1PR5 EFCAB5 FASLG PTGDR PLEK CLIC3 DOK2 ZCRB1 HLA-DQA1 TBX21 CX3CR1 SLAMF7 TRPC1 SH2D2A SYTL1 ADGRG1 TSLIG3B SOCS1 MYO1G CCL4L2 PCNA MMP24OS TUT7 PLAAT3 VCL VPS37B CCL5 UBA7 MYO6 CPQ RAP1GAP2 ABI3 IFITM3 TGFBR3 ANO8 MYBL1 GALNT10 GK5 CSGALNACT1 KIF21A KLRG1 IFITM2 DTNBP1 GZMB NR3C1 NKG7 BHLHE40 GNLY ZEB2 CERS4 HDGFL3 BDH2 GLRX DCXR BBC3 GABARAPL1 RGS9 CYB5R4 B4GALT5 HLA-DPB1 GPR65 PSTPIP2 C1orf21 FGR MYO1F HLA-DQB1 PDGFD MAML1 KAT2B LGALS1 ID2 TTC33 CST7 HLA-DRB5 MXD4 PRDM1 UVSSA TOGARAM1 CAST HIBCH PTMS CD226 DOK6 VAV3 IL12RB1 DPY19L1 GNPTAB RRAGC HPS1 RAD51C NDUFA12 DPP9 ADRB2 POLH SETD4 ARHGAP19

Column: 41467_2025_61627_MOESM8_ESM.xlsx-Figure_6C-Kmeans_cluster_2
Genes (199): BTLA MX1 DNAAF2 HSP90AB1 ZBTB10 LARP4B FAHD1 AMPD3 DYNC2I1 PTCD1 ZSCAN18 HDGF CCDC57 SPON1 ZFYVE9 KLRC1 SLC25A26 RASSF2 FAM3C APBA2 NCF1 TLE4 CTPS2 OXLD1 ITGAE IRF9 CSNK1G3 TNFRSF25 RASGRF2 DNAJC16 KCNA3 DHX34 WDR45B LTB NFATC1 LIN52 ZNF267 HSF2 PSMB6 MAN1C1 FLNB MAL SLC8B1 PIGM OSGEP PPP1R3F ABLIM1 CMSS1 POU2F2 SNAPC2 ZNF101 NIP7 IGF1R DNAJA1 FOXO1 IFNGR2 CCR7 POLR2C TKT CHD7 MYO15B NAALADL2 CMTM8 BACC1 RARG SUPV3L1 EID2 FAM43A FMNL3 HSPH1 RRP7A ILF3 MME EMC9 CDR2 ACTN1 RPS4Y1 GCSAM HAUS2 MTMR14 CLEC11A LAYN SRSF3 IER3 ZW10 ELK3 SGSM3 CXXC5 FAM117B CERS5 SLC28A2 KCTD5 ARHGEF18 EEIG1 ZNF529 NAB1 C11orf65 NFYB CACYBP CR1 IL23A ARL17A KLF7 AMD1 CD200R1 SNX9 SPTBN1 HIVEP2 SATB1 B3GNT2 ABCA7 LPAR2 EDEM1 MYLIP MPZL3 PIM2 CCNC AHR HIF1A CSNK1A1 SIRPG TSPAN3 SPINT2 CERS6 FRS2 UBE2B ABTB3 KDM5B RERE ANK1 NT5E ATXN7L3 SEPHS1 ADAMTS6 BEX3 SERINC5 TNFSF8 STRBP ITM2C SPMIP4 ID3 IL21R PLEKHM2 ZNF69 RAVER1 AP3M2 UXS1 PURB MMS19 CACUL1 PCSK5 OSBPL2 SUN1 NOD1 DHX32 SNRPE SPTSSA DNAJB2 ZNF518B NCOR2 RNF157 IPCEF1 CEP76 KIAA1958 LSM1 ZNF444 BAIAP3 INTS6L GRAMD2B BUD13 GK RHOB MRM3 EPHA1 TCF7 NIFK TXK SPINK2 MAPRE1 LDLRAP1 ZNF704 ISYNA1 NAPRT AEN NDUFA5 NAXD CXCL16 PARP6 ACSL6 TCAF2 DDX20 RRAGB OTUD7A FAM184A LZTFL1 LRRC8D C17orf100 LEF1 TRAF4

Column: 41467_2025_61627_MOESM8_ESM.xlsx-Figure_6C-Kmeans_cluster_3
Genes (199): GGA2 USP53 TMEM129 HSD17B4 ZNF814 SELL PIP4K2B CDKN2AIP TPCN1 FAM53C BLVRA TRIB2 HSCB PARP10 MYC SHLD1 L3HYPDH IFI44L RTL6 EXOC2 CYTH3 MRPS31 DEMA1 TAMM41 QSER1 EML5 NFXL1 NUDCD1 PHLPP1 HAPLN3 ZNF230 NKIRAS2 BRD1 CLCN7 GNB5 STXBP4 CROT SETD1B PDPR GNAO1 PILRB SFXN1 CMSS1 DDHD2 EVA1B BTBD1 HEATR6 RUNX1 VHL ARL2 YBEY RBM38 PPA2 ARMCX6 ARMCX5-GPRASP2 RAB11B DTD1 KLHL11 LMBRD2 TXNIP MICAL3 YDJC C1D ASB6 CCDC69 KBTBD4 CD27 BRF1 RNF126 RFXAP KCNQ5 UBA5 TRIT1 MBTD1 PASK MIOS NUBPL PIGH ING2 SMG6 NAPG ERI3 ZNF235 MDP1 TMEM63A NHLRC3 HSD17B11 ZNF507 DCAF12 GPR18 L3MBTL3 DIAPH2 CCR4 TTC9C PIGQ PATJ ADA2 UST MRPL12 SPAG9 GPRASP1 PPP2R1B OBSCN RRP1B UBASH3B AHCY ZNF790 GTF2H4 KDM4A SLAMF1 SELENOO GEMIN5 CCT3 RPIA PUM2 CDHR3 MANEA PTPRK RUVBL2 FAAH2 DOCK3 CDH1 LRIG1 H3C4 POMT1 DNHD1 NINJ1 MYO1D FSD1L HDAC3 PIGF ZNF383 ATP6V0A2 FIG4 RHOH NOMO2 STING1 CDK19 NDUFS4 HACL2 IFT38 CHPF2 NANS PSMD10 IFIT5 AKAP7 DYNLL2 CLMB TRAF5 HSPB1 MED11 MAPKAPK3 NCLN R3HDM2 OSBPL11 LRRC8C SCAI ALS2 MYO18A CHCHD7 HACD4 GIMAP8 ZNF18 EGLN2 PFN2 HDAC2 PAICS CNN2 TUG1 INPP4B HSD17B12 AMN1 IL26 SYT11 IFI6 MPHOSPH6 GZMK TMEM141 PLGRKT LIMD1 ANK3 BTBD10 GRINA TMEM238 AXIN1 KCTD6 PCGF6 TMEM123 CARM1 DNAJC11 BAG3 CPTP CXCR5 TMEM203 TFAP4 MARCKSL1 DZIP3 AGPAT5 KDSR

Column: 41467_2025_61627_MOESM8_ESM.xlsx-Figure_6C-Kmeans_cluster_4
Genes (229): PINX1 APBA3 CIAPIN1 SENP1 RAB43 TANK RNF8 LSM12 CASZ1 NR4A3 LSR PLA2G6 TIMM10 ZFYVE28 NFKBIA ST6GALNAC4 MPG ZC3H3 CLOCK TNKS MGAT2 DYNLT3 ZNF331 EIF2S1 GABPB1 JUN ADRM1 NEU1 GNE FKTN ATP6V1D CCDC32 SLC36A1 GLMN SLC25A16 SYNGAP1 HPS5 DCTN1 TESK1 PPP5C NRBF2 TARS3 NDUFAF7 RHOQ BACH2 DNAJC15 DHRS3 LMNA WDR47 TBC1D8 METTL25B BCKDK TTC7A TSHZ2 TAF4B RIOK1 ZNF284 MFSD12 HMG20A RHEB KAT5 USF1 TTC32 GPATCH4 FBRS MTMR6 BRAF ITGA1 SNTB1 AGPAT4 SYS1 BCL10 SSBP2 PRPF18 XPO7 MIEF1 DRG1 CCNL1 ASCC1 TCP11L1 TGIF2 EIF2B1 DAD1 SH3PXD2A WWC3 VAPB PIAS4 TIGAR CD83 VPS33B POP7 DESI2 FXYD2 CKAP4 DENND1B PNO1 ASB3 TTI1 CHMP1A SLC7A5 SLX9 MFN1 FOXK1 UBR4 MADD MRPL28 ZNF808 OBI1 AGPAT2 MEN1 ALCAM TMED3 IMMT SNTG2 ILKAP FRG1 CDC23 FEM1C SOAT1 DUSP1 SAMSN1 ZDHHC5 DBN1 MIEF2 TGDS TUBA1C ANKRD26 NOP58 TRMT2B CSRNP1 BICD2 GLUL TMEM11 QTRT2 SESN3 DDIT4 VCPIP1 CRBN ARRDC3 PJA1 CSRP1 RGS2 CCT2 CORO2A PEAK1 TSR1 ST7 BCL2 RWDD3 RELB RPRD1B TBC1D4 FBXO46 RHBDD2 HLTF GPR137 POLE3 DDIT3 BRF2 BCL2L11 PRPF3 MCPH1 RAB11FIP1 TRIM34 DUSP12 MAML3 SC5D CHMP1B FOSL2 IP6K1 SAR1B TSLIG2 ZNF317 BDP1 MRPS17 DCAKD JAK2 DAB1 FNDC3B PRKN TRABD2A OASL HACE1 TMUB2 SLC41A1 TNPO2 PSMC1 ZNF749 MRPL2 KIAA1586 MCTP2 TPD52L2 FBXO31 APOL1 TAF9B NAA50 SDHB MRPS10 PI4KA SPOPL INTS12 ATP10A CDKN1B RAB21 RGCC CCDC146 PKIA MRPL21 CARD19 ARRDC2 SCCPDH RETREG1 NOP16 PPP1R15A NRIP1 SNX29 AUTS2 RNF181 CCDC126 MEA1 RBKS PIAS2 RBM7 HADHB BZW2 RANBP6 YEATS4 GTF2H3 PITRM1

Column: 41467_2025_61627_MOESM8_ESM.xlsx-Figure_6C-Kmeans_cluster_5
Genes (165): ARAP3 TBC1D10A UTY ISG20L2 TMEM14C RFWD3 ABHD12 PLA2G12A POLR3F HSPBP1 PELI2 RALGPS2 LIPA CEPT1 CENPV HSPA1A PPP1R3E HEXD INPP5A CYSLTR1 CYB5A BEX4 COA1 COQ10A PGAP6 MBNL3 OAT CUBN TNFRSF1A AKAP11 TIAM2 CILK1 TOGARAM2 GON7 FANCL TESC CDK5 PRR5 ACO1 ANO10 KIF3A PRKCI RPE ALKBH3 IFT22 PLEKHM3 TRAPPC5 AQP3 TXNDC15 CD320 TMEM18 NSMCE1 SAMM50 CD72 MMAA TBC1D10C TMIGD2 PPIH WDR86 PDE9A KIAA0930 ACSL3 PRPS1 FAM89B SIGMAR1 PIK3CG CIDEB SLC43A1 STMN1 HSBP1L1 GPN2 MZF1 C10orf88 IFT27 TEC ZDHHC4 LRRN3 THOC5 SLC16A10 CITED4 SHQ1 CDK16 PHTF1 KRABD2 GAMT RAB39B C9orf72 LFNG COQ8B TBL3 HSD17B7 LGALS3BP BCAT2 SLC44A1 SDR39U1 AHCYL1 MAGEH1 USP14 NOL10 TIMP1 ALDH5A1 SGK1 ZNF260 TTC16 TRMT10B NLRP6 SLC7A6OS NFRKB RXRA MGAT4A PLAG1 MCM4 SPECC1 FHIT TMEM70 CLN5 CHMP7 SHF KATNBL1 NCR3 ZNF416 PRPSAP2 ARID3B SNIP1 HK1 IMPDH2 THBS1 METTL22 UBE2E2 UFL1 SGTA INVS CXCR6 CENPX PDIA4 ORAI1 PRXL2B EIF2B3 NOL4L DBP KLHL9 MDH2 CRELD2 RTKN2 RBMXL1 ATG4C BCL2L12 NUS1 USE1 CCR9 LCLAT1 ZNF354B ACBD4 MTX2 CATSPERB REEP4 DHRS7B POLR3K USP7 ABHD3 ALPK1 DTYMK CISD2 SPCS3 RFK

Column: 41467_2025_61627_MOESM8_ESM.xlsx-Figure_6C-Kmeans_cluster_6
Genes (202): PHF7 SGF29 ABHD4 RHNO1 DYNLT2B CSTF1 GOLGA8B PDK1 RANBP10 RPUSD2 FASTKD5 CCPG1 TOX GLMP MAPK13 MEGF9 RCAN2 IGFBP3 ORC3 BLZF1 SIRT3 PIGB GPATCH3 ZNF266 MSC RAB1A SLC20A1 ZNF234 KCNAB2 ZNF551 SLC25A25 SLC9A9 ACTA2 SLC25A42 PTPN12 SFMBT2 ZBTB38 UCP2 RAB4B MSL1 SYNE1 RAB27B HMGB2 THOC6 PSMD5 ELF4 CD151 TRIM11 APOL2 TSLIG3C CDC7 CMAS SNX24 EOMES RGP1 GOLGA8A ZNF71 ZNF587B PARP9 POLM LIMK2 NUMA1 YIPF6 RCOR3 POFUT4 ITGB2 LAMP2 PLEKHF1 CEMIP2 PAXIP1 VPS11 SLF1 KATNA1 DGKZ RAPH1 SAMD3 SLC37A3 CARF ARL8A HLA-DPA1 TRIM37 GTF3C3 PKD2 DDA1 TSFM ST8SIA1 BLVRB TAF1B GPR108 OTUD7B ADHFE1 ZBP1 ECE1 MVB12B BAD SKAP2 PRR5L UBE3D ZNF688 IL15 MAP3K10 MOCS3 PTTG1 MARK3 TFE3 EBAG9 TMEM140 IFT52 SLC39A13 MCOLN2 HDAC6 FN3KRP KDM1A FAS EXOC6 PREP RNF19A UTP11 FBXL12 ATP10D OSGIN2 NARS2 PATL2 WBP1L MYADM RAP2A MAN1B1 FMN1 ANKEF1 SEC23IP MBD2 YPEL1 RBM22 ZNF615 PLEKHG1 ARID5B ZBTB7B BEX2 CHAC2 GSTZ1 HSPA1B PHRF1 GABBR1 SNX10 GYG1 NCKAP1L GPR68 HLA-DRB1 ST8SIA6 RAD18 HHAT PLEKHG3 DENND10 LTO1 ANKRD36B HEMK1 PRDM10 TENT5C AGAP2 LPAR6 TPD52 EPB41L5 SAP30 PBX2 DNLZ PLEC MTF1 KCNN4 MAN1A1 RDH10 RFX5 FAM50A CD58 MRPS14 LLGL2 CLSTN3 TAB1 FAM53B EBNA1BP2 GUF1 EPHB6 OSBPL7 TALDO1 ARHGAP26 C2CD3 CD84 TET3 MRPL10 POMGNT1 MICB SNX18 TPRG1 POLR3GL TIGIT PLCG2 SMG5 THEMIS CDKN2A ABCD4 KCTD2 YJU2 ABHD6

Column: 41467_2025_61627_MOESM8_ESM.xlsx-Figure_6C-Kmeans_cluster_7
Genes (197): SLA2 COPG2 RNF121 RAB29 P2RX4 ARSG ARMH4 UBE2Z SLC11A2 IKZF2 CRY2 SKIL LRR1 NAT10 RPL22L1 COPS5 MPV17 ZNF836 PLCB2 ATG10 NR1D1 ALKBH2 FURIN FAR1 TMLHE CPEB2 PELP1 SCFD2 JAKMIP2 ZCCHC2 MED13L GPATCH11 PLEKHA5 COP1 NMT2 LRATD2 TANC2 SPATA20 SNX19 ULK3 FASTKD2 YTHDF3 GCLC HSPBAP1 BET1 CRAT RPUSD4 MRPS12 UBAP2L RPS6KA4 ZFYVE27 ALG1 EXT2 DSE PCNT GTF3C1 ZNF691 KIF16B NAT9 INTS1 BCL6 NECAP1 CPT1A PTPN18 UNK H2BC12 GCC1 CAMK2G CTSH KLF10 TEFM SMAD7 SERPINB6 TBC1D24 CDKN2D C1orf56 ZC3H12A SLC35B2 TMTC3 ARFIP2 CCDC77 SLC35G1 PTPN23 EIF2D PSMC2 RCL1 MAP3K14 GADD45A MS4A1 SRRD VILL RINL DXO ASB7 ZBTB45 MAP2K7 POLG2 PRAF2 NOL12 GALNT3 DTHD1 AGO1 ZDHHC7 PPP2R2D PARP16 RTCA MYPOP GLB1 PBX3 HOXB2 IFT74 LYRM7 CENPP ST3GAL5 TRIM13 R3HCC1 FBXO25 FEZ1 MCF2L2 ARF3 TXNL4B G6PD TP53 DERA SLC31A2 PGD BCAS2 SAV1 H2AX ABCB8 CPNE8 BPGM NOP9 STIMATE FAM91A1 SPART UPRT TRIM66 DISC1 KHK PSMG1 TMEM185B ZFTRAF1 SPG21 LPCAT1 PLD2 ICA1L CPSF4 NFKBID GNPTG CC2D1A ASB1 COQ2 IPO9 KIR3DL2 RABEP2 TMEM268 ACTR1A GLYCTK SNX4 ZMAT1 VMAC ANKMY2 MTOR ZFYVE21 SRXN1 TRDMT1 DCLRE1C FRAT1 XCL2 ZBED8L CD160 CRACR2A ZNF12 CCAR2 TUBA1A DDX28 MAIP1 ECSIT KNOP1 SYVN1 MRS2 TKFC TSPYL4 STYXL1 GIT1 ACP5 DENND5A GSTP1 SETD1A IDH1 RARA TYK2 BANF1 NBEAL2 CDK11A PHKG2
